Paper: PMC10106644
Gene lists read by software from the paper's tables and supplementary files (Rummagene). Names were converted to human gene symbols, whatever the organism studied; row order is not kept.

Column: fpls-14-1154266.nxml--Gene_Symbol
Caption: anti-atherosclerotic targets ( Figure 3A ). Detailed information about these targets is provided in **Table 2**  A list of VO targets against ASABCG2ACACAACHEACP3ADH1CADRA1AADRB1ADRB2AHRAHSA1AKR1B1AKT1ALOX5APPARBAXBCL2BCL2L1BIRC5CASP3CASP9CAV1CCL2CCND1CD40LGCDKN1ACHEK2CHRM1CHRM3CHRNA7CHUKCOL8A1CRPCTNNB1CTSDCXCL10CXCL2CXCL8CYP1A1CYP1A2CYP1B1CYP3A4DPP4E2F1EGFEGFRELK1ERBB2ESR1ESR2F2F3F7F9FOSGJA1GSK3BGSTM1GSTM2GSTP1HIF1AHMOX1HSP90AA1HSPB1HTR2AICAM1IFNGIGF2IGFBP3IGHG1IKBKBIL10IL1AIL1BIL2IL4IL6INSRIRF1JUNKCNH2KDRLTA4HMAOAMAOBMAPK1MAPK14MAPK8MDM2METMMP1MMP10MMP2MMP3MMP9MPOMYCNCF1NCOA2NFE2L2NFKBIANOS2NOS3NQO1NR1I2NR1I3NR3C2PARP1PCNAPIK3CGPLATPLAUPON1PPARAPPARDPPARGPPARGC1APRKCAPRKCBPTENPTGESPTGS1PTGS2PYGMRAF1RASA1RB1RELARUNX2RXRASCN5ASELESERPINE1SLC2A4SLC6A4SOD1SPP1STAT1SULT1E1TGFB1THBDTNFTOP1TP53VCAM1VEGFAXDH
Genes (146): RUNX2 CXCL10 PCNA CCL2 TOP1 ADH1C E2F1 PRKCA CTSD MDM2 CRP SCN5A EGFR SPP1 PPARG AR ERBB2 EGF DPP4 IL1B ICAM1 GJA1 ACACA NFKBIA ALOX5 CXCL2 CAV1 CHRM1 HIF1A COL8A1 MMP2 NQO1 CHRNA7 IL4 THBD IFNG SLC2A4 IL2 NR1I3 NR3C2 PPARA MMP3 PTGES TP53 NFE2L2 BAX MAOA TNF CYP1A2 CCND1 CYP1B1 IRF1 IGF2 SOD1 MET XDH F3 IKBKB HSP90AA1 CXCL8 MYC FOS PRKCB CHRM3 PTGS2 ELK1 TGFB1 AKT1 AKR1B1 GSTM2 CYP1A1 IL6 PIK3CG MMP9 BIRC5 GSTM1 SERPINE1 F2 NCF1 CHEK2 NOS2 AHSA1 HSPB1 RXRA CD40LG VEGFA PPARGC1A LTA4H MMP1 VCAM1 ABCG2 MMP10 PLAU MAPK14 NOS3 BCL2L1 CYP3A4 ESR2 GSK3B IL1A ADRA1A HMOX1 CDKN1A PYGM ADRB1 NCOA2 IL10 CHUK IGFBP3 MAPK8 KCNH2 INSR RAF1 RELA CASP3 SLC6A4 CASP9 MAPK1 RB1 PON1 APP RASA1 PARP1 PPARD ADRB2 ESR1 SULT1E1 JUN F9 PLAT GSTP1 BCL2 ACP3 HTR2A NR1I2 KDR AHR PTEN ACHE SELE CTNNB1 MPO MAOB STAT1 F7 PTGS1
